Gene lists read by software from the paper's tables and supplementary files (Rummagene). Names were converted to human gene symbols, whatever the organism studied; row order is not kept.

Genes (446): CLDND1, ST13, BOLA2B, PRAM1, PCSK9, MARCHF4, RUNDC3B, MMP1, TSACC, TUBA1A, FAM89B, FNDC10, S100A11, CORO7, HSD3B7, SLC6A12, GPR3, TPMT, JMJD7, AKR1C2, THNSL1, P2RY6, GPR157, GABRD, MX2, AOX1, FCHSD1, SGCE, MAPRE1, NPRL3, ABHD4, KCTD9, MYPOP, SNN, SCML1, PLCXD1, TXN2, CHCHD5, MED26, ID2, TRIM8, CAB39L, GATAD2A, TMEM86B, SHOC1, TMEM41B, ANXA10, NUDT3, ARL6IP1, ACOX2, GXYLT1, RAB12, FAM234B, PCOLCE2, CCNE1, C2orf76, SLC22A23, CD163L1, USE1, STMP1, STC2, PTGES, GLIS3, SYT3, NPTXR, WFDC10B, HCN2, KDELR3, DDX52, ECHS1, HSD17B4, TEX261, CPNE5, NCSTN, SAPCD2, SMIM7, TXN, ZNF264, RPS28, ELANE, VSTM2L, MORF4L1, SLC7A11, FAM76B, GPD1L, DYNLT1, CZIB, SH3BGRL2, C11orf96, MDFI, RYR1, ENPP5, SECTM1, CYP4F12, STRA6, LMBRD1, ST3GAL5, ATP5MC2, IFNAR1, GCLM, SFXN1, MRPL44, SLC43A2, CCDC85C, PALM2AKAP2, SDHAF2, ANGPTL8, RSL24D1, PLAGL1, DPM2, G3BP1, EFNA1, AP1AR, ZDHHC9, MKX, ZNF395, RGPD5, RASSF4, ID1, PLOD2, DPM3, LHPP, CRIP2, IFITM2, ERGIC2, KCTD21, LRATD2, PTP4A2, THBD, TTBK1, IGFLR1, CNN2, PROCR, NOTUM, CACNA2D4, PBRM1, PPIF, SLC8A1, TGFA, HOXA5, SIKE1, PRSS22, THRA, ZNF587, ZMAT3, GNG7, WNT7B, DPYSL5, NINJ2, GCC1, REEP6, PMF1, FOLR1, TSPAN12, ZNF367, LDHB, ACTC1, ARL2BP, GPX4, MGST1, SLC25A35, PNP, BTBD2, NNMT, CMTM7, TFEB, PCNP, CRY1, AEBP2, ZSWIM9, SSX2IP, SIK1, ATP5PB, BCL2A1, C19orf81, ADM5, LITAF, C6orf62, MARCKSL1, TMEM86A, SHMT2, TDRP, TMEM143, UBE2B, YES1, TMT1B, PCBP3, COMMD6, RPS6KA1, RHOU, HMGA2, RNF144A, GULP1, DIO2, COPZ1, RBX1, C2CD2, AZU1, SRD5A3, MYO1B, NECAP1, TNIK, PLPP2, C1QTNF6, PODNL1, B3GALT5, MAD2L1, SLC25A40, LRRC36, ALS2CL, H4C9, RNF7, MAGEB2, SEC61G, REEP1, AKR1C3, ARL2, SPACA6, COMMD7, IMPA2, EZR, CPM, GPR180, ID3, FSAF1, CAMKK2, PRKD3, FAM20A, DCTN6, BSPRY, SLC18B1, RRAS2, CXCR4, MDFIC, EPS8L2, MARS2, UBXN8, PGAM1, OXTR, DAZAP2, RTN3, TMEM254, ALG13, RNF38, ASPH, RPL3L, TMEM209, ZBED3, SAMD4A, GLTP, SLC29A3, NARS1, CDK8, PLD4, TMEM64, PLPPR3, H4C4, SGCB, PTRHD1, KLC3, ALDH1A3, GIPC3, GPR27, C1R, MRPS6, HYAL2, PDIA6, BMP8B, BCL2L14, MRM1, RHOA, ELOVL3, ARHGAP19, ZFP36L2, TSEN2, SPX, CNFN, SLC2A3, CBX1, CLCF1, MGLL, MYBPH, TUBA8, CYB5D2, FAM184A, POPDC2, PYROXD1, CETN2, UCP2, GFPT2, RPS20, FAM234A, PCTP, RNF208, AQP3, GFPT1, FBXO41, ZNF747, CTH, POLR2C, LYRM2, SH3BGRL, LONRF1, SRSF8, COXFA4, NAA40, TMEM50A, LAPTM4B, SMURF1, MTAP, GAL3ST1, EFCAB9, IHH, SMIM11, LHX3, TAF8, SLC7A9, UPK1A, DENND11, LSM3, ISCA2, COMMD9, IGSF22, IER5L, ADAMTS10, SLIRP, DTD1, LYPD5, SH3BGRL3, TFPI2, ARMCX3, MBP, IL15RA, GLMP, EPHA2, PCBP2, LIN7B, SEC31B, CYP1B1, SNCG, NGEF, TMEM91, KLHL2, SRM, HTATIP2, CELF2, CCDC112, EPHB2, SQOR, CLEC2B, FBXL12, ADSL, MMD, FAM167A, CCND3, SERPINH1, SHPK, AMIGO2, IGFBP4, CDC14A, NEU1, NAT16, DBT, CLIC3, MMP9, RRS1, CFHR3, ACHE, MAP3K2, TMEM8B, COXFA4L3, H4C15, GNG4, EIF3C, RDX, SCML2, CCDC43, EPHX1, HSCB, PANX2, SLC30A7, DEPP1, PRKAG2, BMPR1B, EBPL, RETREG3, WIPI2, RAB21, UBE2L6, TPP1, NOX1, SELENOM, ADSS1, PSAT1, RASGRF2, CASP9, TTC33, FGFR4, RWDD2A, MTERF1, ARFGEF3, MFF, PHYHD1, GPAT3, FBXL17, EPN3, SC5D, NFE2, MT1X, ITGB6, ASS1, ZFP42, NPIPA5, EPHX2, FGD3, GLRB, POC1B, CDH16, C7orf57, IL27RA, ENOPH1, U2AF1, KRT80, ZNF696, JPH1, CLNS1A, ERMAP, ETFDH, CDK15, ESRP2, ZNF414, TBX4, LIX1L, RDH5, TMEM170A, AFMID, DOLK, COL12A1, GLRX, GPHRA, TNFRSF9, GOLM1, TOR2A, IKZF2, TLNRD1, PIGV
Column: 44276_2024_85_MOESM3_ESM.xls-KDvsControl_deg_all-gene_id

Genes (454): HMGA2, CAMKK2, ARL6IP1, C1R, GLRB, RUNDC3B, CBX1, MRPL44, IL15RA, CLCF1, RWDD2A, ITGB6, VSTM2L, H4C4, DYNLT1, MT-ND6, CLIC3, HYAL2, SGCB, ADSL, TMEM254, EPHX1, MT1X, KLHL2, IL27RA, ACOX2, ARL2, BCL2A1, GPD1L, STRA6, CCDC43, STMP1, PNP, TXN2, TBC1D7, ESRP2, RTN3, RETREG3, RYR1, IER5L, MKX, TAF8, ATP5MC2, CYP1B1, TLNRD1, PCSK9, REEP6, MAGEB2, LITAF, NAT16, FSAF1, REEP1, EFNA1, COMMD6, EZR, AKR1C2, CORO7, ELOVL3, SPX, BMPR1B, MMD, MARCKSL1, TRIM8, FBXL12, TPP1, RAB12, GCC1, RNF7, RPS28, TGFA, LDHB, TFPI2, DCTN6, SRM, FAM89B, COMMD9, AKR1C3, SRD5A3, PPIF, SH3BGRL2, GNG4, SLC7A11, SLC29A3, GNG7, PCBP3, NPTXR, CDK15, B3GALT5, FAM234A, PHYHD1, TMEM170A, MT-ND2, ANGPTL8, GAL3ST1, ENPP5, NFE2, PRSS22, BMP8B, UBE2L6, NEU1, CYP4F12, SCML2, MDFI, ID1, MYBPH, IGFLR1, RPL3L, ACHE, CCNE1, ALDH1A3, PCOLCE2, ID2, H4C9, SRSF8, FAM76B, YES1, RGPD5, SNN, MBP, DEPP1, EBPL, SMIM7, TBX4, ERMAP, P2RY6, DPM3, RBX1, AZU1, ID3, PLD4, SLC43A2, RHOA, CNFN, COL12A1, ENOPH1, MT-CO2, SMURF1, SLC25A35, PLPP2, HSD3B7, ZSWIM9, LRRC36, GPHRA, BOLA2B, PSAT1, WIPI2, MGLL, CETN2, ZBED3, SSX2IP, GLIS3, TMEM41B, CMTM7, ADAMTS10, S100A11, KCTD9, SEC61G, TXN, TMEM91, DDX52, C2CD2, COMMD7, TMEM86B, THRA, CYB5D2, GULP1, LMBRD1, LIX1L, COXFA4, PTGES, SLIRP, SGCE, ALS2CL, ST3GAL5, EPHB2, PALM2AKAP2, EIF3C, IMPA2, MYPOP, CDC14A, TTC33, IGSF22, NINJ2, IFNAR1, C19orf81, SH3BGRL, H4C15, EPN3, LIN7B, NECAP1, PMF1, ZNF367, MX2, ZNF264, PODNL1, TOR2A, CCDC85C, PIGV, BSPRY, RRAS2, COXFA4L3, SH3BGRL3, CFHR3, SIK1, C7orf57, KDELR3, CLNS1A, FBXL17, SAMD4A, DPYSL5, TUBA1A, PRKAG2, CRY1, SPACA6, MTAP, LHPP, AEBP2, PLOD2, SQOR, SHMT2, FCHSD1, PANX2, FGD3, POC1B, SLC8A1, NPRL3, PCBP2, TSEN2, NGEF, ELANE, ZFP36L2, THBD, JPH1, TMEM86A, GXYLT1, FGFR4, LYPD5, TSACC, DAZAP2, SYT3, TMEM143, RNF38, SERPINH1, AFMID, GLTP, ARL2BP, PTRHD1, RPS20, GPR157, RNF144A, TPMT, TMT1B, IFITM2, PYROXD1, AOX1, LSM3, JMJD7, SLC30A7, F8A1, CACNA2D4, EFCAB9, MGST1, SLC25A40, CCDC112, ADSS1, ARFGEF3, TNIK, ZDHHC9, WNT7B, HCN2, CDH16, TEX261, MYO1B, SNCG, MARS2, SHPK, CLDND1, MRM1, NNMT, GPAT3, GATAD2A, AMIGO2, CZIB, CCND3, MT-ND4, POLR2C, WFDC10B, EPS8L2, LRATD2, ST13, MAD2L1, UCP2, LHX3, ZNF696, GPR3, PCNP, USE1, RSL24D1, AQP3, RASGRF2, ARMCX3, LYRM2, FBXO41, MT-CYB, TMEM50A, NAA40, SHOC1, ALG13, NOTUM, HSD17B4, MT-ATP6, ETFDH, CXCR4, SAPCD2, EPHA2, GPX4, RPS6KA1, ZNF747, CASP9, UBE2B, CAB39L, COPZ1, SELENOM, SFXN1, G3BP1, SLC7A9, RDH5, MTERF1, RHOU, GLRX, CRIP2, C6orf62, ECHS1, TMEM209, SLC18B1, C2orf76, ARHGAP19, PLPPR3, ZNF395, MED26, ADM5, NPIPA5, PROCR, DENND11, SLC2A3, SIKE1, GIPC3, TUBA8, ZNF414, ZFP42, PLAGL1, POPDC2, RRS1, ABHD4, RASSF4, GFPT2, NOX1, PRKD3, U2AF1, NUDT3, KLHL23, DBT, ZMAT3, TFEB, GOLM1, SMIM11, CHCHD5, SEC31B, ANXA10, CDK8, FAM167A, HSCB, THNSL1, EPHX2, FAM234B, NCSTN, FOLR1, TDRP, MAP3K2, SDHAF2, BCL2L14, CPNE5, TNFRSF9, OXTR, PCTP, RAB21, NARS1, TSPAN12, RDX, ASPH, KLC3, KRT80, MORF4L1, MFF, HOXA5, GPR27, PTP4A2, SLC22A23, MDFIC, MRPS6, DPM2, DOLK, GLMP, SECTM1, CTH, BTBD2, TMEM64, GCLM, IGFBP4, FNDC10, C11orf96, FAM184A, PLCXD1, SLC6A12, GPR180, LAPTM4B, SC5D, ERGIC2, UBXN8, PGAM1, RNF208, PBRM1, TMEM8B, CELF2, STC2, PRAM1, ZNF587, DIO2, ASS1, UPK1A, CNN2, DTD1, PDIA6, KCTD21, HTATIP2, TTBK1, C1QTNF6, MMP1, ATP5PB, ISCA2, FAM20A, AP1AR, SCML1, CD163L1, MMP9, LONRF1, IKZF2, CLEC2B, IHH, CPM, MAPRE1, GFPT1, GABRD, ACTC1
Column: 44276_2024_85_MOESM3_ESM.xls-KDvsControl_deg_all-gene_name

Paper: PMC11338830
